Paper: PMC7335381
Source: Rummagene, which extracts columns of genes from supplementary tables. Genes are given as human symbols even where the study used another organism, and not in the table's order.

Column: LSA-2020-00640_TableS3.xlsx-Sheet1-RefSeq_name
Genes (849): PPM1K, TRIP12, MAD2L1, CNNM4, TRIM24, AFTPH, TUBGCP6, HCFC2, RABL6, MAGI1, RNF121, MALT1, ZNF318, LUC7L, ZFAND3, SWAP70, PTPN13, ACSL3, ARHGAP10, RNF145, SSBP2, ZNF215, NTRK2, MALRD1, NEDD1, PPP2R5D, PPP1R2, NLRC5, RNF139, ARNT, SETD2, NET1, PANK1, MARCHF5, CFDP1, RPN2, UBR2, CD28, UTRN, TTC27, SYVN1, DLGAP1, TNKS, ZNF711, CDK6, FKBP5, ANKRD12, GAS2L3, AKAP13, MGA, CLASP1, SLC38A10, COLEC12, MTF2, DENND4C, STXBP4, TBC1D4, CD5, MIPOL1, EPG5, NOSIP, RRM2B, PIGU, MRPS28, USP10, CHEK1, SRP68, ANAPC5, UBE2K, CUBN, DPP8, P4HB, ANKRD31, PTPRC, IFT81, KCNJ3, CHLSN, MBTD1, ITSN2, CBFB, DNM3, AFF4, CRYZ, EMC2, CSNK1E, TMCC1, TSPAN5, STT3B, WNK1, ANKRD46, MAP1S, UBE2O, KAT6B, NEK1, MFSD12, ASPH, EPB41, CCNL1, LRBA, KCTD13, PPP2R5E, ATG16L2, SAFB2, PRPSAP2, PIGF, PRKD2, ANO3, RIMS2, KDM2A, ARGLU1, CADM1, ARL2BP, MMUT, ADGRA3, VPS8, PASK, EFNA5, KDM6A, ZNF512, TNRC6B, DIPK1B, USP40, HDAC9, MAP3K3, UBE2W, ARIH2, TMEM135, TARS2, HERC3, NFATC3, R3HDM1, MTPN, NRBP2, HLTF, EHD1, CEBPZ, LARS2, OCA2, SZT2, AKAP9, ELOB, NIP7, GRK5, TNFRSF1B, ICE2, RERE, STIM1, POC1A, CEP192, KHDRBS1, ANKRD50, AGO3, DYM, CPSF1, EEF1D, RASGRP3, PARN, MECP2, NBAS, CBL, SOS1, STK4, PEX6, ERI3, BTN3A2, FRS2, ITGB7, ARAP1, GIT2, ARSG, TENT4B, CCDC34, ACAD11, CHD2, LMO7, MLLT1, EZH1, YTHDF3, SEMA5A, PARP6, FRYL, CWC22, GON4L, ITPKB, SGMS1, MICU2, CEP83, C19orf47, VPS13A, KCNK1, KRAS, CNOT3, EDA2R, CD86, TMC1, JAK2, ANXA11, MEX3C, TPD52L2, SLC7A6, PRKDC, PAFAH1B1, HIVEP2, ABI2, PREX1, SH3BP1, GUCY1A1, TGFBR3, DPY19L4, USP36, RNF213, TUBG2, DDX50, TCTN1, BRMS1L, STAT3, CSRNP3, EPS15, ATF7, CSTF3, VGLL4, NCKAP5, EHMT1, RAB11FIP3, SMURF2, BBS7, HARS1, ARID2, GRAMD2B, OTUD7A, ITGB1, NEK4, CAB39, GIGYF2, CCDC82, SDHA, FUT8, CDK17, ARID3B, NFXL1, C2CD5, LMAN2, TTLL7, SLC2A13, MRTFA, CLPB, UBE2F, CENPP, CDCA4, TARS3, YWHAE, CNOT6, YWHAZ, HORMAD2, PPP1R10, ITGA4, MAST2, COA1, EHD4, NIPBL, GNB1, L3MBTL3, RASA1, CAMTA1, ZRANB1, LRCH3, KCTD3, GNG12, RPA1, SMAP1, SRFBP1, TMEM168, SEMA6D, LTN1, MANEA, VPS13B, C1RL, ZNF791, VARS1, PRR14L, FGR, DIP2B, UPF2, AP2B1, ZC3H7A, MMS19, UNK, MAN2B1, TBC1D10A, PRKD3, SSU72, ANKRD28, TMEM53, HNRNPC, RNF19A, VPS13D, TMEM131L, KMT2A, FGFR1OP2, BRPF3, PSMA6, UBE2E3, RPS6KA1, ZNRF3, ARHGEF28, USP49, CCDC88C, STX16, ZFP91, CXADR, EIF2AK1, CNTN5, SOX5, MGLL, CCSER1, RAB6A, CTCF, NOL10, MOB3A, PKNOX1, DEPDC1, ANKRD11, WDR82, TRUB1, CAD, TMEM219, BAZ1A, NME7, DSE, HSPBP1, KHDC4, AXIN1, CLIC4, TRAF2, PRIMPOL, CWF19L2, UVRAG, CPED1, VPS52, SLC44A1, PPP6R3, PEBP4, CYRIB, PDE4B, RBL1, M1AP, FAM110B, MROH1, GTF3C5, MAP3K1, GABRR3, HNF4G, ANAPC16, PBX3, RBM45, ARAP2, RABEP1, RSF1, MAGI2, HPS3, CWC27, FAM3C, CALD1, DOT1L, BRD4, RSPRY1, WRAP73, COG8, XPNPEP3, HECTD4, APLP1, PBRM1, ZNF207, KATNAL1, RAPGEF6, SNX8, CFAP69, DENND1C, VTA1, AP3D1, BCL2, FBN1, USP32, LRRC24, RBM27, PREX2, ALKBH6, ZNF83, ADD3, BIVM, UQCC1, PARD3, FAM120A, FBXO3, TYK2, CBR4, METTL16, VCF2, BUB1B, HIVEP3, PHF20, TCTN3, ARHGAP30, THUMPD2, CHST11, PRKAR1B, VMP1, CBX5, PKN1, PDE7A, CARMIL1, ENPP4, REV3L, PTPRA, ARHGAP15, ATG2A, H2AZ2, SNX7, KANTR, MTARC2, TMEM201, RAD51B, TUSC3, RNF157, ARMC8, MPRIP, ETS2, XPO7, METAP2, ADAMTS12, DNAJC16, ELK4, ST3GAL3, CD6, SLC9A7, IPO7, AGBL1, ZMAT3, ANO5, NASP, ANKIB1, PRPF6, EBI3, AK4, UBR5, KLHL8, LY75-CD302, ATP10B, PTGES3, MED14, XRN1, PANK4, ANKRD10, UBE4B, GSDMD, PLSCR1, DEPDC5, MAN1A2, FRMD8, DUSP22, COL24A1, EXT2, PTPRK, BCHE, USP6NL, NSD3, COA7, CCNE2, MNAT1, TIMELESS, SPECC1L, ZNF33A, LSM2, INTS6, RTTN, ACOX1, DDHD1, HAUS3, ZBTB41, UHRF1, UTS2B, GAK, PRKACA, WWC3, LYST, PACS1, MYH10, FANCA, TMC4, SMC6, UHRF2, SPTAN1, CHD1, GOLGB1, RSRC1, TSPAN3, GIMAP8, LIMA1, NARS2, ZNF335, MCTP1, NAALADL2, LEMD3, BRIP1, ADAMTS3, SMC3, ANKRD52, DOCK11, RAPGEF5, PSEN1, MTOR, LRPPRC, SMARCA4, SPATA1, ICAM1, SND1, ITPR2, CTSS, PDE1C, DMD, SCMH1, NF1, ADAT3, FBXW7, KANSL1, ALG13, FMNL3, TOP1, VWA8, AP2A1, KIF16B, FYCO1, NUP153, CEP350, KCNT2, SMG1, CLIC3, FAM168A, EXT1, CABIN1, EPS8, SEC11A, RRAS2, FSTL5, USP12, MDC1, PCGF3, FOXP2, GULP1, EP300, TNKS2, LARP4, R3HDM4, AFMID, DERL2, AP1AR, TSLIG1, IFT172, LASP1, NFAT5, NPLOC4, TEC, DENND6B, CCR6, ADK, TBC1D5, ZC3H6, PTP4A2, ADAM9, POLR2A, SFXN2, ANKRD16, CAMSAP1, MAPK8IP3, NKAIN3, SSH2, TPD52, USP54, TCF25, RPS9, GPATCH8, ERBB4, CUL9, KIF7, MACC1, EYA3, PCDH9, THOC1, GTF2I, ASH1L, RAD54B, CHM, LRP12, HNRNPUL1, ZEB2, RUNDC3B, RAB14, GATAD2A, PPP1R16A, GMPS, ARHGEF12, PTCH2, ZPBP, ATG4A, RFX2, UBA6, CIRBP, SCAMP4, SUPT3H, VAV1, MED13L, ERC1, CPXM2, ZNF473, IL6R, DMC1, CASC3, PTPN6, LYN, ANKRD17, PTPRD, CEP152, AFG1L, MTBP, MARK2, NUP214, ELF1, SMG6, ATG2B, DERA, RFFL, SARNP, GPATCH2, BLNK, DDX17, RAD50, WIPI2, CTNNBL1, MTREX, NCOR1, YTHDF1, SHISA5, EML2, FCGBP, USP34, OSTN, TEX9, ATF7IP, CMTM7, NSD1, IFT38, CSNK1G1, RBM6, GTF2F2, PPP1R13L, RPTOR, BICDL1, ATP2C1, ERP44, EED, KCND2, CIAO3, STX12, DRG1, VPS41, PCBD2, MLLT3, ATP6V0A1, TNK2, ARHGAP45, GPC4, UBE2E2, TSC2, PIP4K2A, KCTD20, ZBED4, ZZEF1, RANBP9, CCT3, ASRGL1, PRKACB, ZNF33B, EP400, CADPS2, GAB1, ASCC1, DUSP16, SCLT1, C12orf42, NUDT3, ZFYVE16, IL4I1, FAR2, ATL2, TAB1, FBXW2, RAB4A, CYLD, RAB40C, CCDC97, SLC10A7, FANCL, KTN1, ABCD2, SLC17A5, PSMB8, STX18, CLASP2, NUDCD1, GAREM1, TUT4, BMP2K, CNTD1, TMEM248, ATXN7, ACACA, SNX27, NT5C2, UBAP2L, RALGAPA2, ZNF292, ZNF148, PSMD13, RBMS3, BAZ1B, GET3, SARM1, ZNF45, TMEM164, FCHSD2, NBEA, ARHGEF3, NLK, MEI1, PELP1, ACTN4, MUS81, FBXO31, LRCH1, SLC39A11, UTY, PPARD, SNX16, SLC2A5, RELN, ST7, IMMP2L, AGPS, BPTF, UBE2Q2, RASAL3, PCNT, PICALM, GABRB2, MRPL13, RETREG3, CRADD, YWHAB, GBF1, ADARB1, ENKUR, FCER2, NAA15, CLPX, MRTFB, METTL15, NUDCD3, RNPS1, TBCA, PPP1R12B, DHDH, CAMK4, ZNF341, METTL8, ATP7A, CFAP20DC, TRIM26, SUN1, GRB2, RAB2A, HERC1, HECW2, RCN3, ZC3H4, USP25, ATP8A1, RADX, FH, FHOD3, ARID3A, INPP4B, TASOR2, IKZF3, ANKS1B, ZMYND11, PPP6R2, KDM1A, SHOC2, SVIP, EFCAB13, SEC14L1, PCNX1, TMTC3, TAX1BP1, SORCS1, DMXL1, SPATS2, DLG2, PTPN9, SCAI, THRAP3, RFX3, MCU, CPNE1, SLC37A2, MAP4, SEMA3E, BRD1, GPATCH2L, KMT2C, TSBP1, MEF2C, HMGN4, OXSR1, DOP1A, KDM7A, ZNF57, RASGRP1, SKAP1, USP37, TRIO, ADAMTSL1, RAP2A, SMC4, SRRM2, PSME3IP1, CNGB3, FSD1L, HSPE1-MOB4, ATXN10, AHRR, HLA-DQA1, AHCTF1, STAMBPL1, IFI44L, DDX6, RAP1A, DLG5, NCOA3
